Gene lists read by software from the paper's tables and supplementary files (Rummagene). Names were converted to human gene symbols, whatever the organism studied; row order is not kept.

Genes (20): C1S A1BG APOA1 SLC25A6 APOC3 KLKB1 CAMP FN1 PON3 APOF APOC2 APOA2 CFB KNG1 HRG PON1 SERPINF2 APOA4 APOC1 C2
Column: v1.xml-Table_3-Protein

Paper: PMC6263790
